Paper: PMC8207963
Source: Rummagene, which extracts columns of genes from supplementary tables. Genes are given as human symbols even where the study used another organism, and not in the table's order.

Column: fcell-09-622018.nxml--Gene_markers
Caption: score (NES). Then, we found that PTPRN was related to EMT (Figure 4A and **Table 3**)  A correlation analysis using the “Correlation” module of GEPIACD8ACD8BCD3DCD3ECD2CD19CD27CD86CD115CCL2CD68IL-10IFN-γ (IFNG)STAT1T-bet (TBX21)TNF-α (TNF)STAT6GATA3IL13STAT5ABCL6STAT3IL17ACCR8STAT5BFOXP3LAG3CTLA4PD-1 (PDCD1)TIM-3CD11bCCR7KIR2DL1KIR2DL3KIR2DL4KIR3DL1KIR3DL2KIR3DL3CD56TPSB2TPSAB1CPA3MS4A2HDC
Genes (38): BCL6, CCL2, CCR7, CCR8, CD19, CD2, CD27, CD3D, CD3E, CD68, CD86, CD8A, CD8B, CPA3, CSF1R, CTLA4, FOXP3, GATA3, HDC, IL10, IL13, IL17A, KIR2DL1, KIR2DL3, KIR2DL4, KIR3DL1, KIR3DL2, KIR3DL3, LAG3, MS4A2, NCAM1, STAT1, STAT3, STAT5A, STAT5B, STAT6, TPSAB1, TPSB2
